Source: Rummagene, which extracts columns of genes from supplementary tables. Genes are given as human symbols even where the study used another organism, and not in the table's order.

Genes (1608): AACS, AARS1, AARSD1, AASDHPPT, ABCB7, ABCE1, ABCF1, ABCF3, ACAA2, ACACA, ACAD9, ACADM, ACADVL, ACAT1, ACAT2, ACBD3, ACIN1, ACLY, ACO1, ACO2, ACOT13, ACOT9, ACP1, ACSL1, ACSL3, ACSL4, ACSS2, ACTB, ACTG2, ACTL6A, ACTN1, ACTN4, ADAM10, ADAR, ADD1, ADH5, ADK, ADRM1, ADSS2, AFF4, AFG2B, AGL, AGRN, AGTRAP, AHCY, AHNAK, AHNAK2, AHSA1, AIFM1, AIFM2, AIMP1, AIP, AK1, AK2, AKR1B1, AKR1B10, AKR1C1, AKR1C3, ALDH18A1, ALDH1A3, ALDH1L2, ALDH3A1, ALDH3A2, ALDH3B2, ALDH5A1, ALDH7A1, ALDH9A1, ALDOA, ALG5, ALOX15B, AMD1, AMMECR1, AMOTL1, ANKFY1, ANKHD1, ANKRD17, ANLN, ANP32A, ANPEP, ANXA1, ANXA11, ANXA2, ANXA3, ANXA4, ANXA5, ANXA7, ANXA8, AP1B1, AP1G2, AP1M1, AP1S3, AP2A1, AP2B1, AP2M1, AP2S1, AP3M1, API5, APMAP, APP, APRT, ARCN1, ARF4, ARF5, ARHGAP23, ARHGDIA, ARHGEF2, ARHGEF5, ARMC5, ARMC6, ARPC1B, ARPC3, ARPC4, ARPC5, ARPC5L, ASCC1, ASCC3, ASNS, ASPH, ASPM, ASS1, ATAD2, ATAD3A, ATF7IP, ATG2B, ATIC, ATL3, ATP1A1, ATP1B1, ATP1B3, ATP2A2, ATP5F1A, ATP5F1B, ATP5F1C, ATP5F1D, ATP5MC1, ATP5MF, ATP5MG, ATP5PB, ATP5PD, ATP5PO, ATP6AP2, ATP6V1A, ATP6V1B2, ATP6V1C1, ATP6V1E1, ATXN10, ATXN2L, AURKA, BAG3, BAG6, BAX, BAZ1B, BAZ2A, BBX, BCAP31, BCKDHA, BCL10, BDH1, BIRC6, BLMH, BLVRA, BLZF1, BMS1, BOLA2, BOP1, BPNT1, BPTF, BRAT1, BROX, BSG, BST2, BTF3, BUB3, BUD23, BZW1, BZW2, C1GALT1C1, C1orf116, C3, CAB39, CACYBP, CAD, CALCOCO2, CALD1, CALR, CALU, CAND1, CANX, CAP1, CAPG, CAPN1, CAPN2, CAPRIN1, CARD16, CARS1, CAST, CAT, CAV1, CBR1, CBX4, CBX5, CCAR1, CCDC124, CCDC160, CCNA2, CCNB2, CCNK, CCPG1, CCR7, CCT2, CCT3, CCT4, CCT5, CCT6A, CCT7, CCT8, CCZ1B, CD109, CD14, CD2BP2, CD44, CD46, CDC123, CDC20, CDC25B, CDC27, CDC37, CDC42, CDC42EP4, CDC5L, CDC6, CDC73, CDCA7L, CDH1, CDH13, CDK1, CDK5RAP3, CDV3, CEBPD, CENPE, CENPF, CEP170, CEP97, CFDP1, CFL1, CHAMP1, CHCHD2, CHD4, CHD8, CHEK1, CHERP, CHMP1A, CHMP2B, CHMP4B, CHPF2, CHRAC1, CHTOP, CIAO2B, CKAP2, CKAP4, CKAP5, CKMT1A, CLCA2, CLCN3, CLIC1, CLINT1, CLP1, CLPX, CLSTN1, CLTA, CLTC, CLUH, CNDP2, CNN2, CNOT1, CNOT12, CNOT8, CNP, COA4, COASY, COG6, COG8, COL12A1, COL17A1, COL6A3, COMMD2, COPA, COPB1, COPB2, COPE, COPG1, COPS4, COPS5, COPS8, COQ8A, CORO1B, CORO1C, COTL1, COX5A, COX5B, COX6B1, COX6C, COX7A2, COX7A2L, CPD, CPNE1, CPNE3, CPOX, CPSF1, CPSF2, CPSF3, CPT1A, CRNKL1, CRTAP, CS, CSDE1, CSE1L, CSK, CSTF2, CSTF3, CTBP2, CTH, CTNNA1, CTNNB1, CTPS1, CTSA, CTSD, CTTN, CUEDC2, CUL1, CUL3, CUL4B, CYCS, CYP1A1, CYP1B1, CYP51A1, DAP3, DARS1, DARS2, DCAF13, DCAF4L1, DCTN1, DCTN2, DCTN4, DCUN1D5, DCXR, DDB1, DDI2, DDOST, DDX1, DDX17, DDX18, DDX21, DDX23, DDX24, DDX27, DDX39B, DDX3X, DDX41, DDX42, DDX46, DDX47, DDX5, DDX50, DDX54, DDX56, DDX6, DECR1, DEK, DHFR, DHRS3, DHRS7, DHX15, DHX30, DHX40, DHX8, DHX9, DIAPH1, DIAPH3, DIDO1, DIMT1, DLAT, DLD, DLG5, DLGAP5, DLST, DNAH9, DNAJA1, DNAJB1, DNAJC21, DNAJC3, DNAJC7, DNAJC9, DNASE2, DNM1L, DNM2, DNMT1, DNTTIP2, DOCK7, DPM1, DPP3, DPYD, DPYSL2, DPYSL3, DRG1, DRG2, DSG2, DSG3, DSN1, DSP, DST, DTL, DUSP1, DUSP23, DYNC1H1, DYNC1I2, DYNC1LI1, EBNA1BP2, ECH1, ECHDC1, ECHS1, ECPAS, ECT2, EEF1A1, EEF1B2, EEF1D, EEF1G, EEF2, EFHD2, EFNA1, EFTUD2, EGFR, EGR1, EHD2, EHMT1, EIF2A, EIF2AK2, EIF2B2, EIF2B4, EIF2S1, EIF2S2, EIF2S3, EIF3A, EIF3B, EIF3C, EIF3E, EIF3G, EIF3H, EIF3I, EIF3J, EIF3K, EIF3L, EIF4A1, EIF4A3, EIF4B, EIF4G1, EIF4G2, EIF4H, EIF5, EIF5AL1, ELAC2, ELAVL1, ELF1, ELOB, ELP1, ENDOG, ENO1, EPHA2, EPHX1, EPPK1, EPRS1, EPS8L2, ERAL1, ERBIN, ERCC3, ERG28, ERGIC1, ERLIN1, ERP44, ESD, ESRP1, ESYT1, ESYT2, ETF1, ETFB, EWSR1, EXD2, EXOC2, EXOC4, EXOSC10, EXOSC2, EZR, F11R, FADS2, FAM120A, FANCI, FAR1, FARSA, FARSB, FASN, FASTKD4, FAU, FBL, FBLIM1, FBLN1, FDFT1, FDPS, FDXR, FEM1C, FEN1, FH, FIGNL1, FKBP1A, FKBP5, FKBP9, FLAD1, FLII, FLNA, FLNB, FLOT1, FLOT2, FN1, FNIP1, FOXK2, FSCN1, FTH1, FTO, FUBP1, FUBP3, FXR1, FYTTD1, G3BP1, G6PD, GABARAPL2, GALK1, GALK2, GALNT2, GANAB, GAPDH, GART, GBA1, GBF1, GCDH, GCN1, GDI2, GFM1, GFUS, GGA2, GHDC, GLO1, GLOD4, GLUD1, GLUL, GMPS, GNAI1, GNAI3, GNAS, GNL2, GNL3, GNS, GOLGB1, GOLM1, GOT1, GOT2, GPD1, GPD2, GPI, GPT2, GRHPR, GRPEL1, GRSF1, GSK3B, GSN, GSR, GSS, GSTO1, GSTP1, GTF2E2, GTF2I, GTF3C3, GTPBP1, GTPBP4, GTPBP6, GYS1, H1-0, H1-10, H1-4, H2BC11, H2BC14, H3C1, H4C1, HACD2, HADH, HADHA, HADHB, HARS1, HAT1, HBS1L, HCFC1, HDGF, HDHD5, HDLBP, HEATR1, HEBP1, HECTD1, HEXB, HINT1, HK1, HLA-E, HMGCR, HMMR, HMOX1, HNRNPA0, HNRNPA1, HNRNPA2B1, HNRNPC, HNRNPD, HNRNPF, HNRNPH2, HNRNPH3, HNRNPK, HNRNPL, HNRNPM, HNRNPR, HNRNPU, HOOK3, HP1BP3, HPRT1, HSD17B2, HSD17B4, HSDL2, HSP90AA1, HSP90AB1, HSP90B1, HSPA1A, HSPA4, HSPA5, HSPA8, HSPA9, HSPB1, HSPBP1, HSPD1, HSPE1, HSPG2, HSPH1, HUWE1, HYOU1, IARS1, IARS2, IDE, IDH1, IDH3B, IFI16, IFITM1, IGBP1, IGF2BP2, IGF2R, IK, IL18, ILF2, ILF3, IMMT, IMPDH1, IMPDH2, INTS1, INTS6, INTS7, IPO5, IPO7, IPO9, IQGAP1, IREB2, IRGQ, IRX2, IST1, ITGA5, ITGA6, ITGAV, ITGB1, ITGB4, IVD, JAK2, JUN, JUP, KARS1, KBTBD2, KCTD10, KCTD3, KDM1A, KDM5A, KDM5B, KDM5C, KDM5D, KEAP1, KHDRBS1, KHSRP, KIDINS220, KIF11, KIF14, KIF20A, KIF20B, KIF22, KIF23, KIF2C, KIF5B, KIFBP, KIFC1, KLC2, KMT5A, KPNA2, KPNB1, KTN1, LAMA3, LAMA5, LAMB2, LAMB3, LAMC1, LAMC2, LAMP2, LANCL1, LAP3, LARP1, LARP4, LARP7, LARS1, LARS2, LASP1, LCP1, LDHA, LDHB, LEMD2, LGALS1, LGALS3BP, LIMA1, LIN7C, LIN9, LMAN1, LMAN2, LMNA, LMNB1, LMNB2, LNPEP, LONP1, LOXL2, LPP, LRBA, LRPAP1, LRPPRC, LRRC40, LRRC47, LSM3, LSM7, LSS, LTBP1, LTV1, LUZP1, LYPLA1, MACROH2A1, MAD2L1, MAFF, MAGED2, MAGEF1, MAP4, MAP7, MAPK1, MAPK14, MAPRE1, MAT2A, MAT2B, MATR3, MBLAC2, MCL1, MCM2, MCM3, MCM4, MCM5, MCM6, MCM7, MCMBP, MDC1, MDH1, MDH2, MDN1, ME1, MED16, MED17, METAP2, METTL13, METTL17, MFGE8, MICOS13, MISP, MKI67, MMP14, MMUT, MOB1B, MORF4L1, MORF4L2, MOS, MOV10, MRPL1, MRPL13, MRPL15, MRPL17, MRPL19, MRPL21, MRPL22, MRPL3, MRPL39, MRPL45, MRPL46, MRPL48, MRPL51, MRPS15, MRPS2, MRPS24, MRPS26, MRPS27, MRPS28, MRPS34, MRPS35, MRPS6, MRPS9, MSH2, MSH6, MSN, MTA2, MTCH2, MTDH, MTHFD1, MTHFD1L, MTHFD2, MTMR4, MTOR, MTREX, MTX1, MVP, MYBBP1A, MYC, MYG1, MYH10, MYH9, MYL6, MYO1B, MYO1C, MYO1E, MYOF, NAA15, NAB1, NACA, NAMPT, NANS, NAP1L1, NAP1L4, NASP, NAT10, NAXE, NCAPD2, NCAPH, NCOA4, NDE1, NDUFA13, NDUFA5, NDUFA6, NDUFA9, NDUFAB1, NDUFAF7, NDUFB1, NDUFB4, NDUFB5, NDUFB9, NDUFS1, NDUFS2, NDUFS7, NDUFV1, NDUFV2, NEIL3, NEK6, NEK9, NENF, NFE2L2, NFKB1, NFKB2, NHERF1, NHP2, NIBAN2, NIPBL, NIT2, NME2, NME7, NMT1, NNMT, NNT, NOC2L, NOC3L, NOC4L, NOL11, NOLC1, NOMO1, NONO, NOP16, NOP2, NOP56, NOPCHAP1, NPEPPS, NPLOC4, NPM1, NQO1, NRDC, NSDHL, NT5C2, NTPCR, NUCB1, NUCKS1, NUCLEOLIN, NUDC, NUDT19, NUDT21, NUDT9, NUF2, NUFIP2, NUMA1, NUP107, NUP133, NUP205, NUP214, NUP50, NUP62, NUP93, NUP98, NUTF2, OAS3, OAT, OCIAD1, OCRL, ODF2, OGA, OGDH, OLA1, OR8K1, OTUB1, OXSR1, P4HB, PA2G4, PABPC1, PABPC4, PABPN1, PACSIN2, PAICS, PAIP2, PAK2, PALLD, PAM16, PAPSS1, PARK7, PARP1, PARP4, PAWR, PBK, PBRM1, PCBP1, PCBP2, PCCB, PCNA, PCNP, PDAP1, PDCD10, PDCD4, PDCD5, PDCD6IP, PDHA1, PDHB, PDIA3, PDIA4, PDIA6, PDLIM4, PDLIM5, PDPR, PDS5A, PDXDC1, PEBP1, PES1, PEX19, PFAS, PFDN2, PFDN4, PFDN5, PFDN6, PFKP, PFN1, PGAM1, PGAM5, PGD, PGK1, PGM1, PGM2, PGM3, PGRMC2, PHB2, PHF14, PHF23, PHGDH, PHKG1, PHLDB1, PIMREG, PITRM1, PKM, PKP3, PLCB3, PLEC, PLIN3, PLK1, PLOD3, PLS3, PML, PNKD, PNMA1, PNN, PNPLA5, PNPLA6, PNPT1, PNRC1, POLD1, POLDIP2, POLDIP3, POLR1A, POLR2A, POLR2B, POLR2K, POLR2L, POLR3A, POLR3C, POR, PPA1, PPIA, PPIB, PPID, PPIF, PPL, PPM1A, PPM1B, PPM1G, PPME1, PPP1CC, PPP1R10, PPP1R12A, PPP2R1A, PPP2R2A, PPP6R3, PPT1, PRAF2, PRC1, PRDX1, PRDX3, PRDX5, PRDX6, PRELID1, PRKAA1, PRKAR1A, PRKCSH, PRKDC, PRKX, PRMT3, PRMT5, PRPF3, PRPF31, PRPF40A, PRPF6, PRPF8, PRPSAP1, PRRC1, PRRC2A, PRRC2C, PRXL2A, PSAP, PSAT1, PSIP1, PSMA1, PSMA3, PSMA4, PSMA5, PSMA6, PSMA7, PSMB1, PSMB3, PSMB4, PSMB5, PSMB6, PSMB8, PSMC1, PSMC2, PSMC3, PSMC4, PSMC5, PSMD1, PSMD10, PSMD11, PSMD12, PSMD13, PSMD14, PSMD2, PSMD3, PSMD8, PSMD9, PSME1, PSME2, PSME3, PSME3IP1, PSPC1, PTBP1, PTCD3, PTER, PTGES, PTK7, PTP4A2, PTPN23, PTPRF, PTTG1, PUF60, PUM3, PXDN, PXN, PYGB, PYGL, QSOX1, RAB10, RAB11A, RAB13, RAB14, RAB1B, RAB2A, RAB35, RAB3GAP2, RAB5C, RAB7A, RABGAP1L, RAC2, RACGAP1, RACK1, RAD21, RAD23B, RAD50, RAI1, RAN, RANGAP1, RAP1B, RAP1GDS1, RARS1, RBBP4, RBBP5, RBM14, RBM22, RBM23, RBM27, RBM34, RBM39, RBM4B, RBM5, RBMS1, RBMS2, RBMX, RCC1L, RCC2, RDX, RECQL, RETSAT, RFC4, RNASEH2A, RNF181, RNF187, RNF40, RNH1, RNMT, RNPEP, RO60, RP2, RPA1, RPAP1, RPF1, RPL10A, RPL12, RPL13, RPL13A, RPL14, RPL15, RPL17, RPL18, RPL18A, RPL19, RPL21, RPL22, RPL23, RPL23A, RPL24, RPL26, RPL27, RPL27A, RPL28, RPL29, RPL3, RPL30, RPL32, RPL34, RPL35, RPL35A, RPL37, RPL4, RPL5, RPL6, RPL7, RPL7A, RPL7L1, RPL8, RPL9, RPLP0, RPN1, RPN2, RPS10, RPS11, RPS13, RPS14, RPS15A, RPS16, RPS18, RPS19, RPS2, RPS21, RPS25, RPS26, RPS27A, RPS28, RPS3, RPS3A, RPS4X, RPS5, RPS6, RPS6KA1, RPS7, RPS8, RPS9, RPSA, RRAS, RRBP1, RRM2, RRN3, RRP12, RRP15, RRP1B, RSL1D1, RTCB, RTF1, RTKN, RTL6, RTL8C, RUVBL1, RUVBL2, RXRB, S100A11, S100A14, S100A2, S100A4, S100A6, S100A9, SACK1G, SAE1, SAFB, SARNP, SBDS, SBNO1, SCO1, SCRIB, SDAD1, SDC4, SDCBP, SDE2, SDHA, SDHB, SEC16A, SEC22B, SEC23A, SEC24C, SEC24D, SEC31A, SEC61A1, SELENOO, SERBP1, SERF2, SERPINA3, SERPINB5, SERPINE1, SERPINH1, SESN2, SESTD1, SF3A1, SF3B1, SF3B2, SF3B3, SF3B6, SFPQ, SFXN1, SGPP2, SH3BGRL3, SH3GLB2, SHMT2, SIN3A, SKIC8, SLC16A3, SLC1A5, SLC25A1, SLC25A11, SLC25A24, SLC25A3, SLC25A5, SLC25A6, SLC2A1, SLC38A2, SLC3A2, SLC4A1AP, SLC7A11, SLC7A5, SLU7, SMAP2, SMARCA5, SMARCD2, SMARCE1, SMC1A, SMC2, SMC3, SMC4, SMS, SMTN, SMU1, SNAP23, SNAP29, SND1, SNRNP200, SNRPA, SNRPB, SNRPB2, SNRPC, SNRPD2, SNRPD3, SNRPN, SNX1, SNX12, SNX14, SNX2, SNX3, SOD2, SORD, SP100, SPART, SPCS2, SPIN1, SPTAN1, SPTBN1, SPTLC1, SQLE, SQOR, SQSTM1, SRA1, SRC, SREBF2, SRI, SRM, SRP14, SRP54, SRP68, SRP72, SRPRA, SRPRB, SRRT, SRSF2, SRSF6, SSB, SSBP1, SSR3, SSRP1, ST13, STAT1, STAT3, STAU1, STEAP3, STEEP1, STIP1, STK17A, STK26, STMN1, STOM, STOML2, STT3A, STX6, STX8, SUB1, SULT1A3, SUMO2, SUPT16H, SUPT6H, SYNCRIP, SYNE2, TACC2, TACC3, TAGLN2, TALDO1, TAP2, TAPBP, TARS1, TBC1D9B, TBCA, TBK1, TBL3, TBP, TCAF1, TCEAL4, TCERG1, TCHH, TCOF1, TCP1, TES, TFAM, TFAP2A, TFAP4, TFB2M, TFRC, TGFBI, TGIF1, THBS1, THOC3, THOC7, THOP1, THRAP3, THYN1, TIAL1, TIGAR, TIMM44, TIMP1, TIPRL, TJP2, TKT, TLN1, TM9SF2, TM9SF4, TMBIM6, TMCO1, TMED9, TMEM167A, TMEM214, TMF1, TMOD3, TMPO, TMSB10, TMX1, TMX2, TNFAIP2, TNFRSF1A, TNIP1, TNPO2, TNPO3, TNS4, TOB2, TOLLIP, TOMM20, TOMM40, TOMM5, TOMM7, TOP1, TOP2A, TOR1AIP1, TP53I3, TPI1, TPM2, TPM3, TPM4, TPP2, TPR, TPX2, TRA2B, TRAP1, TRAPPC1, TRAPPC4, TRAPPC5, TRIM11, TRIM28, TRIM29, TRIP12, TRIP13, TRIR, TRMT112, TRMT5, TRMT6, TRO, TRPC4AP, TRUB2, TSEN34, TSFM, TSPAN3, TSR1, TSTD1, TTC1, TTC17, TTC4, TTK, TUBA1C, TUBA4A, TUBB, TUBB4B, TUBG1, TUBGCP2, TUFM, TUFT1, TWF1, TXLNA, TXN, TXNDC12, TXNDC5, TXNIP, TXNL1, TXNL4A, TXNRD1, U2AF2, U2SURP, UBA1, UBAP1, UBAP2L, UBE2C, UBE2E1, UBE2L6, UBE2M, UBE2S, UBE2V1, UBE2V2, UBLCP1, UBQLN1, UBR5, UBXN1, UBXN4, UBXN7, UCHL5, UFD1, UGDH, UGP2, UNC45A, UPF1, UQCC2, UQCR10, UQCRC1, UQCRC2, UQCRFS1, UQCRQ, USO1, USP14, USP22, USP39, USP5, USP7, UTP11, UTP14A, UTP18, UTP25, VAPB, VARS1, VCL, VCP, VDAC1, VDAC2, VDR, VIM, VPS18, VPS35, VPS39, VPS45, VPS4B, VWA8, WASHC5, WDR1, WDR18, WDR36, WDR43, WDR6, WDR82, WEE1, XAB2, XPO1, XPO5, XRCC5, XRCC6, XRN2, YARS1, YBX1, YES1, YIPF4, YME1L1, YTHDC1, YTHDF3, YWHAB, YWHAE, YWHAG, YWHAQ, YWHAZ, ZC3H11A, ZC3H15, ZC3HAV1, ZFR, ZNF622, ZNF783, ZNHIT3, ZPR1, ZYX
Column: mmc3.xlsx-Tm_Peptides_Replicate_2-Gene
Caption: Table S2. Tunicamycin Time Course, Related to Figure 2

Genes (2202): AAAS, AACS, AARS1, AASDHPPT, AATF, ABCC1, ABCC3, ABCD3, ABCE1, ABCF1, ABCF2, ABI1, ACAA1, ACAA2, ACACA, ACAD9, ACADM, ACADVL, ACAT1, ACBD3, ACIN1, ACLY, ACO1, ACO2, ACOT1, ACOT13, ACOT7, ACOT9, ACOX1, ACP1, ACSF3, ACSL1, ACSL3, ACSL4, ACSS2, ACTB, ACTL6A, ACTN1, ACTN4, ACTR2, ACTR3, ADAM10, ADAM15, ADAM9, ADAR, ADD1, ADH5, ADSL, ADSS2, AFDN, AFF4, AFG3L2, AGFG1, AGL, AGPS, AGRN, AGTRAP, AHCTF1, AHCY, AHCYL1, AHNAK, AHNAK2, AHR, AHSA1, AIFM1, AIMP1, AIMP2, AIP, AJUBA, AK1, AK2, AKAP11, AKAP8, AKIRIN2, AKR1B1, AKR1C1, AKR1C2, AKR1C3, ALAS1, ALDH18A1, ALDH1L2, ALDH3A1, ALDH3A2, ALDH7A1, ALDH9A1, ALDOA, ALDOC, ALOX15B, ALYREF, AMBRA1, AMMECR1, AMOTL2, ANGPTL4, ANKHD1, ANKRD17, ANLN, ANP32A, ANP32E, ANPEP, ANXA1, ANXA11, ANXA2, ANXA3, ANXA4, ANXA5, ANXA7, ANXA8, AP1B1, AP1S1, AP1S3, AP2A2, AP2B1, AP2M1, AP2S1, AP3B1, AP3D1, AP3M1, APEH, API5, APLP2, APMAP, APP, APRT, AQR, ARAF, ARCN1, ARF4, ARFGAP2, ARHGAP32, ARHGDIA, ARHGDIB, ARHGEF1, ARHGEF16, ARHGEF2, ARID1A, ARL2, ARL6IP5, ARL8B, ARMC6, ARPC3, ARPC4, ARPC5, ARPC5L, ASNS, ASPH, ASPM, ASS1, ATAD2, ATAD3B, ATF1, ATF6, ATF7, ATG101, ATIC, ATL3, ATP13A1, ATP1A1, ATP2A2, ATP2B4, ATP5F1A, ATP5F1B, ATP5F1C, ATP5F1D, ATP5IF1, ATP5MC2, ATP5ME, ATP5MF, ATP5MG, ATP5PB, ATP5PD, ATP5PO, ATP6AP1, ATP6AP2, ATP6V0A1, ATP6V0D1, ATP6V1A, ATP6V1B2, ATP6V1C1, ATP6V1E1, ATP6V1H, ATRN, ATXN10, ATXN2, ATXN2L, AURKA, B4GALT6, BAG3, BAG6, BAIAP2, BAIAP2L1, BAX, BAZ1B, BAZ2A, BBX, BCAP31, BCAS2, BCCIP, BCKDHA, BCL3, BCLAF1, BDH2, BID, BLVRA, BMP1, BOP1, BPNT1, BRD2, BRD7, BRD8, BRIX1, BROX, BSG, BTF3, BTF3L4, BTG3, BUB1, BUB1B, BUB3, BZW1, BZW2, C14orf119, C1orf116, C1orf122, C3, CAB39, CACYBP, CAD, CALCOCO2, CALD1, CALM1, CALR, CAMK2D, CAMLG, CAND1, CANX, CAP1, CAPG, CAPN1, CAPN2, CAPRIN1, CAPZA1, CARD16, CARS1, CAST, CAT, CBR1, CBX3, CBX4, CBX5, CC2D1A, CCAR2, CCDC124, CCDC25, CCDC47, CCDC6, CCDC86, CCN1, CCNA2, CCNB1, CCNB2, CCT2, CCT3, CCT4, CCT5, CCT6A, CCT7, CCT8, CD109, CD2AP, CD2BP2, CD44, CD81, CDC20, CDC25B, CDC27, CDC37, CDC42, CDC42EP4, CDC50A, CDC5L, CDC73, CDCA2, CDCP1, CDH13, CDH3, CDK1, CDK11A, CDK5RAP3, CDK7, CDKN1A, CDV3, CEBPD, CENPF, CEP170, CFAP298, CFDP1, CFL1, CHCHD2, CHD1L, CHD2, CHD4, CHD8, CHEK1, CHERP, CHID1, CHMP1A, CHMP2B, CHMP3, CHMP4B, CHP1, CHPF, CHTF8, CHTOP, CKAP2, CKAP4, CKAP5, CKMT1A, CLASP1, CLCA2, CLIC1, CLINT1, CLIP1, CLMP, CLNS1A, CLP1, CLSTN1, CLTA, CLTC, CLUH, CMPK1, CNDP2, CNN2, CNOT1, CNOT12, CNOT2, CNOT6, CNOT9, CNP, COBLL1, COL17A1, COL1A1, COL4A2, COL6A3, COLGALT1, COMMD2, COPA, COPB1, COPB2, COPE, COPG1, COPG2, COPS4, COPS6, COPS8, COPZ1, COQ8A, CORO1B, CORO1C, COX19, COX4I1, COX5A, COX5B, COX6C, COX7A2, COXFA4, CPD, CPNE1, CPNE3, CPNE8, CPSF1, CPSF2, CPSF3, CPSF6, CPSF7, CROT, CRTAP, CS, CSDE1, CSE1L, CSK, CSNK1A1, CSNK1D, CSNK2A2, CSNK2B, CSRP1, CST3, CSTF1, CSTF2, CSTF3, CTBP1, CTBP2, CTNNA1, CTNNAL1, CTNNB1, CTNND1, CTPS1, CTPS2, CTR9, CTSD, CTSL, CTTN, CUEDC2, CUL1, CUL3, CUL4B, CWC27, CXorf38, CYB5R3, CYC1, CYFIP1, CYP1A1, CYP1B1, CYP51A1, CYRIB, CYTH1, CYTH3, DAD1, DAG1, DAP3, DARS1, DARS2, DBR1, DCAF13, DCAF5, DCN, DCTN1, DCTN2, DCTN4, DCUN1D5, DCXR, DDB1, DDOST, DDRGK1, DDT, DDX1, DDX17, DDX18, DDX19A, DDX21, DDX23, DDX24, DDX27, DDX39B, DDX3X, DDX41, DDX42, DDX46, DDX47, DDX5, DDX54, DDX56, DDX6, DECR1, DEGS1, DEK, DELE1, DERA, DGKA, DHCR7, DHFR, DHRS4, DHX15, DHX16, DHX30, DHX33, DHX8, DHX9, DIAPH1, DIDO1, DIS3, DKC1, DLAT, DLD, DLG5, DLGAP5, DLST, DMD, DNAH9, DNAJA1, DNAJB1, DNAJB14, DNAJB4, DNAJB6, DNAJC1, DNAJC7, DNAJC8, DNASE2, DNM1L, DNM2, DNMBP, DNMT1, DNTTIP2, DOK3, DPF2, DPM1, DPP3, DPP9, DPYD, DPYSL2, DR1, DRG1, DRG2, DSC3, DSG2, DSG3, DSP, DST, DSTN, DTD1, DTL, DUSP6, DUT, DYNC1H1, DYNC1I2, DYNC1LI2, DYNLRB2, EBNA1BP2, ECD, ECH1, ECHDC1, ECHS1, ECI1, ECI2, ECPAS, ECT2, EDC4, EEF1A1, EEF1B2, EEF1D, EEF1G, EEF2, EEF2K, EFHD2, EFNA1, EFTUD2, EGFR, EGR1, EHD1, EHD2, EHD4, EIF2A, EIF2AK2, EIF2B4, EIF2S1, EIF2S2, EIF2S3, EIF3A, EIF3B, EIF3C, EIF3D, EIF3E, EIF3F, EIF3G, EIF3H, EIF3I, EIF3K, EIF3L, EIF3M, EIF4A1, EIF4A3, EIF4B, EIF4G1, EIF4G2, EIF4H, EIF5, EIF5A, EIF6, ELAC2, ELAVL1, ELF1, ELMO2, ELMOD2, ELOB, ELP1, ELP3, ELP4, EMC1, EMC2, EMC3, EMC4, EMC8, ENDOG, ENG, ENO1, EP400, EPHA2, EPHX1, EPRS1, EPS8, EPS8L2, ERAL1, ERC1, ERG28, ERLIN1, ERP29, ERP44, ESD, ESF1, ESRP1, ESS2, ESYT1, ESYT2, ETF1, ETFA, ETFB, ETHE1, EXOC2, EXOC3, EXOC4, EXOC8, EXOSC10, EXOSC2, EXOSC6, EXOSC8, EXOSC9, EZR, F11R, FAH, FAM120A, FAR1, FARP2, FARSA, FARSB, FASN, FASTKD2, FASTKD4, FASTKD5, FAT2, FAU, FBL, FBLIM1, FBN2, FBXO28, FBXO38, FDFT1, FDPS, FDXR, FECH, FEN1, FH, FHIP2A, FHOD1, FIGNL1, FIS1, FKBP1A, FKBP4, FKBP5, FKBP9, FLII, FLNA, FLNB, FLOT1, FLOT2, FMNL2, FN1, FNIP1, FOSL1, FOSL2, FOXK1, FOXO3, FRMPD1, FSCN1, FTH1, FTL, FUBP1, FUBP3, FUS, FXR1, FYTTD1, G3BP1, G3BP2, G6PD, GABARAPL2, GADD45GIP1, GAK, GALK1, GALNT2, GANAB, GAPDH, GAPVD1, GART, GATAD2B, GATD3, GBE1, GBF1, GCDH, GCLC, GCLM, GCN1, GDF15, GDI2, GET3, GFM1, GFPT1, GFUS, GGA2, GGT5, GHITM, GIGYF2, GIPC1, GLG1, GLO1, GLOD4, GLRX3, GLS, GLUD1, GLUL, GMFB, GMPS, GNA13, GNA14, GNAI2, GNAI3, GNAS, GNB3, GNL1, GNL2, GNL3, GNL3L, GNPAT, GNPDA1, GNS, GOLM1, GOSR1, GOT1, GOT2, GPC1, GPD2, GPI, GPN1, GPS1, GPSM2, GRB2, GRHPR, GRSF1, GSDME, GSE1, GSK3B, GSPT1, GSR, GSS, GSTK1, GSTO1, GSTP1, GTF2B, GTF2E2, GTF2H2, GTF2I, GTF3C1, GTF3C2, GTF3C3, GTPBP4, GTSE1, H1-0, H1-10, H1-2, H1-4, H1-5, H2AZ1, H2BC11, H2BC14, H3-3A, H3C1, H4C1, HADH, HADHA, HADHB, HARS1, HAT1, HAX1, HCFC1, HDAC1, HDDC2, HDGF, HDHD5, HDLBP, HEATR1, HEBP1, HECTD1, HECTD3, HELLS, HELZ, HERPUD1, HES1, HIBADH, HIBCH, HINT1, HK1, HK2, HLA-A, HLA-B, HLA-C, HLTF, HMGB1, HMGB2, HMGB3, HMGCR, HMGCS1, HMMR, HMOX1, HMOX2, HNRNPA0, HNRNPA1, HNRNPA2B1, HNRNPA3, HNRNPAB, HNRNPC, HNRNPD, HNRNPH2, HNRNPH3, HNRNPK, HNRNPL, HNRNPM, HNRNPR, HNRNPU, HNRNPUL2, HOOK3, HOXA5, HP1BP3, HPF1, HPRT1, HSD17B10, HSD17B4, HSDL2, HSP90AA1, HSP90AB1, HSP90B1, HSPA13, HSPA4, HSPA4L, HSPA5, HSPA8, HSPA9, HSPB1, HSPBP1, HSPD1, HSPE1, HSPH1, HTATIP2, HUWE1, HYOU1, IARS1, IARS2, ICAM1, ID3, IDE, IDH1, IDH3A, IDH3B, IFI16, IFITM1, IFNGR1, IGF2BP2, IGF2R, IGSF8, IK, IKBKG, IL18, IL6ST, ILF2, ILF3, IMMT, IMP3, IMPA1, IMPDH1, IMPDH2, INTS1, INTS12, INTS7, INTS8, IPO4, IPO5, IPO7, IPO9, IQGAP1, IQGAP3, IRF2BPL, IRX2, ISOC2, IST1, ITGA2, ITGA3, ITGA6, ITGAV, ITGB1, ITGB4, ITM2B, ITM2C, ITPK1, ITPKC, IVD, JAK1, JPT1, JUN, JUNB, JUP, KARS1, KAT2A, KAT7, KCTD10, KCTD9, KDM1A, KDM2A, KDM5B, KDM5C, KHDC4, KHDRBS1, KHSRP, KIAA1217, KIF11, KIF14, KIF18A, KIF1B, KIF20A, KIF22, KIF23, KIF2A, KIF2C, KIF4A, KIF5B, KIFC1, KIRREL1, KLF10, KLF5, KLHL12, KLHL21, KMT5A, KNSTRN, KPNA1, KPNA2, KPNA6, KPNB1, KRR1, KTN1, KYAT3, LAD1, LAMA3, LAMB1, LAMB2, LAMB3, LAMC1, LAMC2, LAMP1, LANCL1, LAP3, LARP1, LARP4, LARP4B, LARS1, LARS2, LAS1L, LASP1, LCP1, LDHA, LDHB, LEMD2, LETM1, LGALS1, LGALS3, LGALS3BP, LGMN, LIG3, LIMA1, LIMS1, LIN7C, LIN9, LIX1L, LMAN1, LMAN2, LMNA, LMNB1, LONP1, LOXL2, LPIN1, LPP, LRBA, LRCH3, LRP10, LRPPRC, LRRC40, LRRC47, LRRC59, LSG1, LSM3, LSM4, LSR, LSS, LTA4H, LTBP1, LTV1, LUC7L2, LUZP1, LYPLA1, LYPLA2, LZIC, MACROH2A1, MAD2L1, MAFF, MAGED1, MAGED2, MAN2A1, MAOA, MAP1LC3A, MAP2K1, MAP2K2, MAP2K3, MAP2K7, MAP3K20, MAP4, MAP7D1, MAPK1, MAPK14, MAT2A, MAT2B, MATR3, MAVS, MBD1, MBLAC2, MCC, MCCC1, MCCC2, MCL1, MCM2, MCM3, MCM4, MCM5, MCM6, MCM7, MDC1, MDH1, MDH2, MDM2, ME1, ME2, MEAF6, MED16, MED17, MED6, MEF2D, MEPCE, METTL13, METTL17, MFGE8, MFN1, MFN2, MGST2, MIA3, MICU2, MIDN, MIF, MIPEP, MKI67, MLF2, MLH1, MMP14, MMS19, MMUT, MOB1B, MOCOS, MORF4L1, MORF4L2, MOV10, MPG, MRE11, MRM3, MRPL1, MRPL13, MRPL14, MRPL17, MRPL19, MRPL21, MRPL22, MRPL24, MRPL3, MRPL33, MRPL37, MRPL38, MRPL39, MRPL45, MRPL47, MRPL49, MRPL58, MRPS14, MRPS15, MRPS17, MRPS2, MRPS22, MRPS25, MRPS26, MRPS27, MRPS28, MRPS33, MRPS35, MRPS5, MRPS6, MRPS7, MRPS9, MRRF, MSH2, MSH6, MSN, MT-CO2, MTA2, MTCH2, MTDH, MTHFD1, MTHFD1L, MTHFD2, MTMR4, MTPN, MTR, MTREX, MVP, MYBBP1A, MYC, MYDGF, MYG1, MYH10, MYH9, MYL12A, MYL6, MYO1B, MYO1C, MYO6, MYOF, MZT2B, NAA15, NAA20, NAA50, NAB2, NACA, NAMPT, NANS, NAP1L1, NAP1L4, NAPA, NARS1, NASP, NAT10, NCAPD2, NCAPG, NCAPH, NCEH1, NCK1, NCKIPSD, NCOA3, NCOA4, NCSTN, NDC1, NDRG1, NDRG3, NDUFA10, NDUFA13, NDUFA5, NDUFAF3, NDUFB10, NDUFB11, NDUFB3, NDUFB4, NDUFB5, NDUFB7, NDUFB9, NDUFS1, NDUFS2, NDUFS4, NDUFS5, NDUFS7, NDUFV1, NDUFV2, NEBL, NEDD1, NEDD4L, NEK2, NEK9, NELFB, NELFCD, NELFE, NEMF, NFIB, NFKB1, NFKB2, NFS1, NFYC, NHERF1, NHP2, NIBAN2, NIF3L1, NIPBL, NIT2, NMD3, NME7, NMU, NNMT, NNT, NOC2L, NOC4L, NOL10, NOL11, NOL6, NOL7, NOLC1, NOM1, NOMO3, NONO, NOP14, NOP16, NOP2, NOP56, NOP58, NOPCHAP1, NOSIP, NOTCH1, NPEPPS, NPM1, NQO1, NR3C1, NRAS, NRBP1, NRDC, NRP2, NSD1, NSDHL, NSF, NSFL1C, NSRP1, NSUN2, NT5C2, NT5DC1, NUBP1, NUCB1, NUCB2, NUCKS1, NUCLEOLIN, NUDC, NUDCD1, NUDT19, NUDT21, NUDT5, NUFIP2, NUMA1, NUMB, NUP107, NUP133, NUP155, NUP160, NUP188, NUP205, NUP214, NUP54, NUP93, NUP98, NUSAP1, NUTF2, OAS3, OAT, OBI1, OBSL1, OCIAD1, ODC1, OGA, OGDH, OLA1, OPA1, OR8K1, ORC1, OS9, OSBP, OSBPL11, OSBPL5, OSBPL9, OSER1, OSMR, OXSM, OXSR1, P4HB, PA2G4, PABPC1, PABPN1, PACSIN3, PAF1, PAFAH1B3, PAICS, PAIP2, PAK2, PAK4, PALLD, PAM, PAPOLB, PARK7, PARP1, PARP4, PATL1, PAWR, PBK, PBXIP1, PC, PCBP1, PCBP2, PCCB, PCF11, PCK2, PCM1, PCMT1, PCNA, PCNP, PCYT1A, PDAP1, PDCD10, PDCD11, PDCD4, PDCD6IP, PDCL, PDE12, PDHA1, PDHB, PDIA3, PDIA4, PDIA6, PDLIM1, PDLIM4, PDLIM5, PDLIM7, PDS5A, PDXDC1, PEBP1, PEG10, PELO, PER1, PES1, PEX5, PFDN1, PFDN2, PFDN6, PFKL, PFKM, PFKP, PFN1, PFN2, PGAM1, PGAM5, PGD, PGK1, PGM1, PGM2, PGM3, PGRMC2, PHAX, PHB2, PHF14, PHF6, PHF8, PHGDH, PHLDB1, PIAS2, PIBF1, PICALM, PIK3C3, PIK3R1, PISD, PITPNB, PITRM1, PKM, PKN2, PKP2, PKP3, PLAA, PLD3, PLEC, PLEKHA5, PLIN3, PLK1, PLOD1, PLOD2, PLPBP, PLS1, PLS3, PLXNB2, PMPCA, PMPCB, PNKD, PNN, PNP, PNPO, PNPT1, PNRC1, POGZ, POLD1, POLD2, POLDIP2, POLDIP3, POLG, POLR1A, POLR1C, POLR2A, POLR2B, POLR2E, POLR2L, POLR3A, POMP, PON2, POR, PPA1, PPA2, PPAT, PPFIBP1, PPHLN1, PPIA, PPIB, PPIF, PPIH, PPIL1, PPIL4, PPL, PPM1G, PPME1, PPP1R10, PPP1R13L, PPP1R14B, PPP1R2, PPP2CA, PPP2R1A, PPP2R2A, PPP2R5D, PPP3CA, PPP5C, PPP6R3, PPT1, PRC1, PRCC, PRDX1, PRDX3, PRDX6, PRELID1, PRELID3B, PREP, PRKAA1, PRKAR1A, PRKAR2A, PRKCSH, PRKDC, PRMT1, PRMT3, PRMT5, PRORP, PRPF19, PRPF3, PRPF40A, PRPF6, PRPF8, PRPS2, PRPSAP1, PRR11, PRR14L, PRRC1, PRRC2A, PRRC2C, PRUNE1, PSAP, PSAT1, PSEN1, PSIP1, PSMA1, PSMA2, PSMA3, PSMA4, PSMA5, PSMA6, PSMA7, PSMB1, PSMB2, PSMB3, PSMB4, PSMB5, PSMB6, PSMB7, PSMB8, PSMB9, PSMC1, PSMC2, PSMC3, PSMC4, PSMC5, PSMC6, PSMD1, PSMD11, PSMD12, PSMD13, PSMD14, PSMD2, PSMD3, PSMD4, PSMD5, PSMD8, PSMD9, PSME1, PSME2, PSME3, PSME3IP1, PSMG1, PSPC1, PTBP1, PTCD3, PTER, PTGES, PTGES2, PTGFRN, PTK2B, PTK7, PTMS, PTOV1, PTP4A2, PTPN1, PTPN2, PTPN23, PTPRF, PTTG1, PUF60, PUM2, PUM3, PUS1, PUS7, PWP2, PXK, PXN, PYCR1, PYCR2, PYGB, PYGL, QKI, QSOX1, QTRT1, QTRT2, RAB10, RAB11A, RAB14, RAB18, RAB1B, RAB2A, RAB3D, RAB3GAP2, RAB5A, RAB5B, RAB5C, RAB6A, RAB7A, RAB9A, RABGAP1, RABGGTA, RAC2, RACGAP1, RACK1, RAD21, RAD23B, RAD50, RAE1, RAI1, RALA, RAN, RANBP1, RANBP2, RANBP9, RANGAP1, RAP1B, RAP2C, RARS1, RAVER1, RBBP4, RBIS, RBM10, RBM22, RBM23, RBM25, RBM27, RBM28, RBM34, RBM39, RBM4, RBM5, RBM7, RBMS1, RBMX, RCC1, RCC2, RCL1, RDH11, RDH14, RDX, RECQL, REEP4, REEP5, RETSAT, REXO2, RFC1, RFC4, RHOC, RIN1, RIOK2, RIOX2, RNF169, RNF40, RNGTT, RNH1, RNMT, RNPEP, RO60, ROCK1, RPA1, RPA2, RPF1, RPL10, RPL10A, RPL11, RPL12, RPL13, RPL13A, RPL14, RPL15, RPL17, RPL18, RPL18A, RPL19, RPL22, RPL22L1, RPL23, RPL23A, RPL24, RPL26, RPL27, RPL27A, RPL28, RPL29, RPL3, RPL30, RPL31, RPL32, RPL34, RPL35, RPL37, RPL4, RPL5, RPL6, RPL7, RPL7A, RPL7L1, RPL8, RPL9, RPLP0, RPLP2, RPN1, RPN2, RPRD2, RPS10, RPS11, RPS12, RPS13, RPS14, RPS15A, RPS16, RPS17, RPS18, RPS19, RPS2, RPS21, RPS24, RPS25, RPS26, RPS27, RPS27A, RPS28, RPS3, RPS3A, RPS4X, RPS5, RPS6, RPS6KA3, RPS7, RPS8, RPS9, RPSA, RPTOR, RRAGA, RRAS2, RRBP1, RRM1, RRM2, RRP1, RRP12, RRP15, RRP1B, RRP36, RSL1D1, RSL24D1, RTCB, RTF1, RTKN, RTN4, RTRAF, RUFY1, RUVBL1, RUVBL2, RXRA, S100A11, S100A13, S100A14, S100A2, S100A4, S100A6, S100A8, S100A9, SACK1D, SACK1H, SAE1, SAFB, SAFB2, SAMSN1, SAP18, SAP30, SAR1B, SARNP, SART1, SART3, SBDS, SBNO1, SCAF11, SCAMP3, SCD, SCNN1A, SCO1, SCO2, SCP2, SCPEP1, SCRIB, SDAD1, SDCBP, SDE2, SDHA, SDHB, SEC14L1, SEC14L2, SEC16A, SEC22B, SEC23A, SEC23B, SEC24A, SEC24C, SEC31A, SEC61A1, SEC61B, SEH1L, SEMA3C, SENP3, SERBP1, SERINC1, SERPINA1, SERPINA3, SERPINB1, SERPINB3, SERPINB5, SERPINB6, SERPINB8, SERPINE1, SERPINH1, SESN2, SET, SF1, SF3A1, SF3A3, SF3B1, SF3B2, SF3B3, SF3B6, SFPQ, SFXN1, SGTA, SH3BGRL3, SH3GL1, SH3GLB1, SH3KBP1, SH3PXD2B, SHC1, SHMT1, SHMT2, SIN3A, SIRT2, SKIC3, SKP1, SLC12A2, SLC1A5, SLC25A1, SLC25A11, SLC25A18, SLC25A24, SLC25A3, SLC25A5, SLC25A6, SLC2A1, SLC30A9, SLC35B2, SLC38A1, SLC3A2, SLC4A2, SLC7A11, SLC7A5, SLK, SLU7, SLX9, SMAD1, SMARCA4, SMARCA5, SMARCAD1, SMARCB1, SMARCC1, SMARCC2, SMARCD2, SMC1A, SMC2, SMC3, SMC4, SMC6, SMCHD1, SMG6, SMNDC1, SMOC1, SMTN, SMU1, SNAP29, SNCG, SND1, SNRNP200, SNRPA, SNRPB, SNRPD1, SNRPD2, SNRPD3, SNRPE, SNRPF, SNTB2, SNU13, SNUPN, SNW1, SNX1, SNX17, SNX2, SNX3, SOD2, SON, SORD, SOX15, SPAG7, SPAG9, SPART, SPINT2, SPTAN1, SPTBN1, SPTLC1, SQLE, SQOR, SQSTM1, SRA1, SREBF1, SREBF2, SRFBP1, SRI, SRP14, SRP54, SRP68, SRP72, SRPRA, SRPRB, SRPX, SRRM2, SRSF1, SRSF3, SRSF7, SSBP1, SSR3, SSR4, SSRP1, ST13, STAG2, STAT1, STAT3, STAT6, STAU1, STAU2, STEAP3, STEEP1, STIP1, STK10, STK17A, STK26, STK38, STMN1, STOM, STOML2, STRAP, STT3A, STX12, STX6, STX7, STX8, STXBP3, SUB1, SUCLA2, SUCLG1, SUCLG2, SUGP1, SULT1A3, SUMO2, SUN1, SUN2, SUPT16H, SUPT5H, SUPT6H, SUZ12, SYAP1, SYMPK, SYNCRIP, SYNE2, TAB1, TAB2, TACC2, TACC3, TAF1B, TAF6, TAF7, TAF9, TAGLN2, TALDO1, TAMM41, TAOK3, TAP2, TARDBP, TARS1, TARS2, TAX1BP1, TBC1D15, TBC1D5, TBCA, TBCB, TBCE, TBL2, TBL3, TCAF1, TCEA1, TCEAL4, TCERG1, TCF25, TCOF1, TCP1, TCP11L2, TENT5B, TERF2IP, TEX264, TFAP4, TFG, TFIP11, TFRC, TGFBI, THBS1, THOC2, THOC3, THOC6, THOC7, THOP1, THRAP3, THYN1, TIAL1, TIGAR, TIMM23, TIMM44, TIMM50, TIMP1, TIMP2, TIPARP, TIPRL, TJP1, TJP2, TK1, TKFC, TKT, TLN1, TM9SF2, TMA7, TMBIM6, TMCO1, TMED10, TMED4, TMED9, TMEM106B, TMEM109, TMEM167A, TMEM185A, TMEM214, TMEM33, TMOD3, TMPO, TMSB4X, TMX1, TMX2, TNFAIP2, TNFRSF10D, TNIP1, TNKS, TNPO1, TNRC18, TNS4, TOB1, TOLLIP, TOMM20, TOMM34, TOMM5, TOMM70, TOP1, TOP2A, TOP2B, TOR1AIP2, TP53, TP53I3, TPI1, TPM2, TPM3, TPM4, TPR, TPX2, TRA2B, TRABD, TRAFD1, TRAP1, TRAPPC1, TRAPPC3, TRAPPC4, TRIB3, TRIM23, TRIM25, TRIM27, TRIM28, TRIM29, TRIP12, TRMT112, TRMT5, TRPC4AP, TRUB1, TRUB2, TSEN34, TSPAN3, TSPO, TSPYL1, TSR1, TTC13, TTC4, TTK, TUBA1C, TUBA4A, TUBB, TUBB4B, TUBB6, TUBG1, TUFM, TUFT1, TWF1, TXLNA, TXLNG, TXN, TXNDC12, TXNIP, TXNL1, TXNL4A, TXNRD1, TYSND1, U2AF2, U2SURP, UBA1, UBA6, UBAP1, UBAP2L, UBE2L3, UBE2L6, UBE2M, UBE2N, UBE2S, UBE2V2, UBL5, UBLCP1, UBQLN1, UBR3, UBR4, UBXN1, UBXN4, UCHL5, UFD1, UGDH, UGGT1, UGP2, UIMC1, UNC45A, UPF1, UPF2, UQCC2, UQCR10, UQCRC1, UQCRC2, USO1, USP10, USP14, USP19, USP33, USP39, USP48, USP5, USP7, UTP14A, UTP14C, UTP18, UTP20, UTP25, UTRN, VAMP8, VAPA, VAPB, VARS1, VASP, VCL, VCP, VCPIP1, VDAC1, VDAC2, VDAC3, VIM, VIRMA, VPS26A, VPS26B, VPS29, VPS35, VPS35L, VPS45, VPS4A, VPS4B, VPS52, VRK3, VTA1, VWA8, WARS1, WASF2, WASHC5, WBP11, WDR1, WDR18, WDR26, WDR3, WDR36, WDR6, WDR70, WDR82, WEE1, WRN, XAB2, XBP1, XPNPEP1, XPNPEP3, XPO1, XRCC5, XRCC6, XRN2, YAP1, YARS1, YBX1, YES1, YIF1B, YME1L1, YTHDC1, YTHDF1, YTHDF2, YTHDF3, YWHAB, YWHAE, YWHAG, YWHAQ, YWHAZ, YY1, ZBTB11, ZBTB38, ZC3H14, ZC3H15, ZC3HAV1, ZCCHC8, ZFAND5, ZFAND6, ZFP91, ZFR, ZKSCAN1, ZMAT2, ZNF148, ZNF282, ZNF326, ZNF574, ZNF622, ZNF638, ZPR1, ZW10, ZWINT, ZYX
Column: mmc3.xlsx-Tm_Peptides_Replicate_3-Gene
Caption: Table S2. Tunicamycin Time Course, Related to Figure 2

Paper: PMC6249402 (part 5 of 5)
